Source: Rummagene, which extracts columns of genes from supplementary tables. Genes are given as human symbols even where the study used another organism, and not in the table's order.

Genes (5): ARID1A SLX4 ARID1B EMSY TP53
Column: biomolecules-14-01071.nxml-Table_2-Cell_Line

Paper: PMC11429578
